Paper: PMC6877101
Source: Rummagene, which extracts columns of genes from supplementary tables. Genes are given as human symbols even where the study used another organism, and not in the table's order.

Column: oncotarget-10-6723.nxml--Gene_symbol
Caption: including CAT and genes known to increase tumor cell survival such SIRT2 and UCP2 (**Table 2**)  Fold changes for 9 antioxidant significantly upregulated genes in APO866-treated PARP1KO leukemic cellsWT vs PAPR1KOSIRT2GSRUCP2DHCR24TXNRD1SOD2CATVIMPPREX1
Genes (9): PREX1, DHCR24, GSR, UCP2, SOD2, SIRT2, TXNRD1, SELENOS, CAT
